Paper: PMC4482623 (part 30 of 41)
Source: Rummagene, which extracts columns of genes from supplementary tables. Genes are given as human symbols even where the study used another organism, and not in the table's order.

Column: pone.0130743.s007.xls-Top_15-Unnamed_2
Genes (2420): A2M AATF ABCF1 ABI1 ABRAXAS1 ABRAXAS2 ACACA ACD ACIN1 ACTA2 ACTB ACTBL2 ACTG1 ACTL6A ACTN4 ACTR1A ACTR1B ACTR2 ACTR5 ACTR8 ACVR1B ADAR ADD3 ADH5 ADNP AEBP2 AFF1 AGL AGO4 AGPAT5 AGTR1 AHCTF1 AHNAK AHR AICDA AIP AIRE AKAP8L AKIRIN2 AKT1 ALAS1 ALB ALDH1B1 ALDOA ALK ALKBH5 ALYREF AMBP AMER1 AMFR AMOT ANAPC1 ANAPC10 ANAPC11 ANAPC16 ANAPC2 ANAPC4 ANAPC5 ANAPC7 ANKHD1 ANKRD28 ANLN ANP32A ANP32B ANP32E ANXA1 AP1M2 AP2A2 AP2B1 AP2S1 AP4S1 APC APCS APEH API5 APLP2 APP AQR AR ARCN1 ARFIP2 ARGLU1 ARHGEF5 ARID1A ARID1B ARID2 ARID3A ARID4A ARID4B ARID5A ARID5B ARIH2 ARL2BP ARNT ARRB1 ARRB2 ASCC1 ASCC3 ASF1B ASH1L ASH2L ASXL1 ATAD2 ATAD5 ATF1 ATF2 ATF3 ATF5 ATF6B ATF7 ATF7IP ATN1 ATP4A ATP5F1A ATP5F1B ATP5F1C ATP5PB ATR ATRIP ATRX ATXN1 ATXN2L ATXN3 ATXN7 AUP1 AURKAIP1 AURKB AXIN1 AXL BABAM2 BACH1 BACH2 BAG1 BAIAP2L1 BANF1 BAP1 BARD1 BASP1 BAZ1A BAZ1B BAZ2A BCAP31 BCAS2 BCCIP BCL11A BCL11B BCL2 BCL3 BCL6 BCLAF1 BCOR BCORL1 BCR BHLHE40 BIRC3 BIRC7 BLK BLM BLMH BLNK BMAL1 BMI1 BMPR1A BMPR1B BMS1 BMX BNIP3 BOP1 BPTF BRCA1 BRCC3 BRD2 BRD4 BRD7 BRD8 BRF1 BRIP1 BRIX1 BRMS1 BRMS1L BRWD1 BTAF1 BTBD10 BTF3 BTG1 BTK BTRC BUB1 BUB3 BUD23 BUD31 BYSL C1QA C1QB C1QC C1S C4A CABIN1 CACYBP CALR CAMK1 CAMKK2 CAMKV CAND1 CANX CAPN1 CAPN2 CAPNS1 CAPZA1 CAPZB CARM1 CASC3 CASK CASP10 CASP2 CASP6 CASP8AP2 CASP9 CBFA2T3 CBFB CBL CBLB CBLC CBX1 CBX2 CBX3 CBX4 CBX5 CBX6 CBX7 CBX8 CCAR1 CCAR2 CCDC86 CCNA2 CCNC CCND1 CCND3 CCNE1 CCNE2 CCNF CCNG1 CCNH CCNT1 CCT2 CCT3 CCT4 CCT5 CCT6A CCT7 CCT8 CD22 CD247 CD2BP2 CD3E CD40 CD44 CD5 CD81 CD82 CDC20 CDC23 CDC25B CDC34 CDC42 CDC5L CDC7 CDC73 CDCA2 CDCA4 CDCA5 CDCA7L CDCA8 CDK11A CDK12 CDK13 CDK20 CDK5 CDK6 CDK7 CDK8 CDK9 CDKN1A CDKN1C CDKN2A CDKN2AIP CDKN2C CDT1 CDV3 CDYL CEBPB CEBPD CEBPG CEBPZ CELF1 CENPA CENPB CENPC CENPI CENPU CFB CFL1 CFLAR CHAF1A CHAF1B CHD1 CHD1L CHD2 CHD3 CHD4 CHD7 CHD8 CHD9 CHEK2 CHFR CHRAC1 CHTF18 CIB1 CIRBP CIZ1 CKS1B CLK1 CLK2 CLK3 CLOCK CLP1 CLSPN CLTC CNBP CNOT2 CNOT4 CNOT8 CNOT9 COIL COMMD1 COPA COPB1 COPS2 COPS3 COPS4 COPS5 COPS6 COPS7A COPS7B COPS8 COPZ1 CORO1C CPB2 CPNE1 CPSF1 CPSF2 CPSF3 CPSF6 CPSF7 CRABP2 CRBN CREB1 CREB3L2 CREBBP CREBZF CREM CRK CRNKL1 CRP CRY1 CRY2 CRYAB CSE1L CSF1R CSF3R CSNK1A1 CSNK1E CSNK2A1 CSNK2A2 CSNK2B CSRP1 CSTB CSTF1 CSTF2 CSTF3 CTBP1 CTBP2 CTCF CTDP1 CTNNB1 CTNNBIP1 CTNNBL1 CTNND1 CTPS1 CTR9 CTTN CUEDC2 CUL1 CUL2 CUL3 CUL4B CUL5 CUL7 CUX1 CWC22 CXXC1 CYC1 DAB2 DACH1 DAP3 DAPK3 DARS1 DAXX DAZAP1 DAZAP2 DCAF1 DCAF13 DCAF17 DCAF6 DCAF7 DCPS DCTN1 DCTN2 DDB1 DDB2 DDIT3 DDOST DDR2 DDX1 DDX17 DDX18 DDX19B DDX21 DDX23 DDX24 DDX27 DDX28 DDX31 DDX3X DDX3Y DDX4 DDX41 DDX42 DDX46 DDX47 DDX5 DDX50 DDX52 DDX54 DDX56 DEK DFFB DHFR DHX15 DHX16 DHX33 DHX36 DHX38 DHX8 DIDO1 DIP2B DIS3 DISC1 DKC1 DLC1 DLG3 DMAP1 DNAJB1 DNAJB6 DNAJC8 DNM2 DNMT1 DNMT3A DNMT3B DNTT DNTTIP1 DNTTIP2 DPF2 DPH1 DPY30 DR1 DSN1 DSP DSTN DTL DTX1 DTX3L DUSP1 DUSP11 DUSP6 DUT DYNC1H1 DYNC1I1 DYNC1LI1 DYNC1LI2 DYNLRB1 DYNLT1 DYRK1A DYRK1B DYRK2 E2F1 E2F4 E2F6 EBNA1BP2 ECD EDC4 EED EEF1A1 EEF1A2 EEF1B2 EEF2 EEF2K EFTUD2 EGFR EGLN1 EGLN3 EHMT1 EHMT2 EID2 EIF2AK2 EIF3B EIF3C EIF3CL EIF3D EIF3F EIF3H EIF3I EIF3K EIF3L EIF4A1 EIF4B EIF5A2 ELAC2 ELAVL1 ELF1 ELF2 ELF4 ELK1 ELL ELOA ELOB ELOC ELP1 ELP2 ELP3 ENO1 EP300 EP400 EPAS1 EPC2 EPHA2 EPHB2 EPN1 EPOR EPRS1 EPS8 ERBB3 ERBB4 ERBIN ERC1 ERCC3 ERCC4 ERCC5 ERCC6 ERCC8 ERG ERLEC1 ERLIN2 ERN1 ERRFI1 ESCO2 ESF1 ESR1 ESRRA ESRRG ETS1 ETS2 ETV1 ETV4 ETV5 ETV6 EXO1 EXOC8 EXOSC10 EXOSC2 EXOSC4 EXOSC5 EXOSC6 EXOSC8 EXOSC9 EZH1 EZH2 F13A1 F2 FADD FAF1 FAF2 FAM120B FAN1 FANCA FANCD2 FANCE FANCG FANCI FANCL FANCM FAU FBL FBLN1 FBLN2 FBXO11 FBXO22 FBXO25 FBXO3 FBXO7 FBXO8 FCGR2A FDPS FEM1B FEN1 FERMT2 FGA FGB FGFR1 FGFR3 FGG FGR FHL1 FHL3 FIGNL1 FIP1L1 FKBP3 FKBP5 FKBPL FLI1 FLNA FLNB FLNC FLT3 FLT4 FLYWCH1 FMR1 FN1 FNBP4 FOS FOSL1 FOSL2 FOXC1 FOXM1 FOXO1 FOXO3 FOXO4 FOXP3 FRG1 FRK FTSJ3 FUBP1 FUBP3 FUS FXR1 FYTTD1 FZR1 G3BP1 G3BP2 GAB2 GABARAPL2 GABPA GABRB1 GADD45A GADD45B GADD45G GAPDH GAR1 GATA1 GATA3 GATAD2A GATAD2B GCM1 GEMIN4 GEMIN5 GEMIN6 GFAP GFI1 GFI1B GHR GLE1 GLI1 GLI3 GLYR1 GMEB1 GMNN GNA12 GNA13 GNAI3 GNB1 GNB2 GNL2 GNL3 GNL3L GOLGA3 GON4L GORASP2 GOSR1 GPKOW GPS1 GPS2 GPSM2 GRB10 GRB2 GRB7 GRK2 GRK5 GRWD1 GSK3B GSN GSTP1 GTF2A1 GTF2B GTF2E1 GTF2E2 GTF2F1 GTF2F2 GTF2H1 GTF2H2 GTF2H4 GTF2I GTF2IRD1 GTF3C1 GTF3C2 GTF3C3 GTF3C4 GTF3C5 GTPBP4 H1-0 H1-1 H1-10 H1-2 H1-3 H1-4 H1-5 H2AC1 H2AC11 H2AC13 H2AC14 H2AC15 H2AC16 H2AC17 H2AC18 H2AC20 H2AC21 H2AC4 H2AC7 H2AC8 H2AX H2AZ1 H2AZ2 H2BC12 H2BC13 H2BC21 H2BC26 H2BC3 H2BC5 H3-3A H3-4 H3C1 H3C14 H3C15 H3C2 H4C1 H4C11 H4C12 H4C13 H4C14 H4C15 H4C2 H4C3 H4C4 H4C5 H4C6 H4C8 H4C9 HAND2 HAT1 HBA1 HBA2 HBP1 HCFC1 HCLS1 HDAC1 HDAC10 HDAC11 HDAC2 HDAC3 HDAC6 HDAC7 HDAC8 HDAC9 HDGFL2 HDLBP HEATR1 HECTD3 HECW2 HELLS HELZ HERC4 HERC5 HERPUD1 HES1 HEXIM1 HGS HIC1 HIF1A HIF1AN HINT1 HIPK1 HIPK2 HIPK3 HIRA HIVEP1 HIVEP2 HJURP HK1 HLA-DRB3 HLA-DRB4 HLTF HMG20A HMGA1 HMGA2 HMGB1 HMGB2 HMGCR HMGN1 HMGN2 HNF4A HNRNPA0 HNRNPA2B1 HNRNPA3 HNRNPAB HNRNPC HNRNPCL1 HNRNPD HNRNPDL HNRNPF HNRNPH3 HNRNPK HNRNPL HNRNPLL HNRNPM HNRNPR HNRNPU HNRNPUL1 HNRNPUL2 HP1BP3 HRG HSF1 HSF2 HSP90AA1 HSP90B1 HSPA1A HSPA1L HSPA4 HSPA4L HSPA5 HSPA8 HSPA9 HSPB1 HSPB2 HTATSF1 HUS1 HUWE1 IBTK ICAM1 ID1 ID2 ID3 IFI16 IFRD1 IFT54 IGF1R IGF2BP3 IGFBP3 IGSF8 IKZF1 IKZF2 IKZF3 IL2RB IL6ST ILF2 ILF3 ILK IMMT ING1 ING2 ING3 ING4 ING5 INO80C INSIG1 INSIG2 INTS1 INTS10 INTS11 INTS2 INTS3 INTS4 INTS7 IPO11 IPO13 IPO4 IPO5 IPO8 IPO9 IQCB1 IQGAP1 IRF1 IRF2 IRF2BP1 IRF2BP2 IRF3 IRF5 IRF8 IRS1 IRS2 IRS4 ISG15 ITGA4 ITGA5 ITGB1 ITGB2 ITGB3 ITGB3BP ITIH1 ITIH2 ITPR1 ITSN1 IVNS1ABP IWS1 JADE1 JDP2 JMJD1C JMJD6 JUN JUNB JUND JUP KANSL1 KARS1 KAT5 KCNA5 KCNAB1 KCTD10 KCTD13 KCTD5 KDM1A KDM1B KDM2A KDM2B KDM3A KDM3B KDM4A KDM4B KDM4C KDM5A KDM5B KDM5C KDM6A KDM6B KHDRBS1 KHDRBS2 KHDRBS3 KHSRP KIF1A KIF20A KIF22 KIF5B KIT KLF1 KLF11 KLF13 KLF4 KLF5 KLF6 KLHDC2 KLHL7 KMT2A KMT5A KMT5C KNL1 KPNA1 KPNA2 KPNA3 KPNA4 KPNA6 KPNB1 KRR1 KRT10 KRT9 L3MBTL1 LACRT LAP3 LARP7 LAS1L LAT LATS1 LATS2 LBR LCK LDB1 LDHA LDOC1 LEF1 LEO1 LGALS1 LGALS3 LGALS7 LIG3 LIG4 LIN37 LIN54 LMAN1 LMNB1 LMNB2 LMO2 LMO7 LPP LRPPRC LSM1 LSM2 LSM3 LSM4 LSM6 LSM7 LTA4H LTF LTK LTV1 LUC7L LUC7L2 LUC7L3 LY6G5B LYAR LYN MACROH2A1 MACROH2A2 MAD2L1BP MAF1 MAFG MAFK MAGEA11 MAGOHB MAK16 MAP1B MAP1S MAP3K1 MAP3K2 MAP4K5 MAPK13 MAPK6 MAPK9 MAPKAPK2 MAPKAPK3 MAPT MARK4 MATK MATR3 MAX MBD1 MBD2 MBD3 MBD4 MBIP MBNL1 MBP MCM10 MCM2 MCM3 MCM3AP MCM4 MCM5 MCM6 MCM7 MCRS1 MDC1 MDFI MDM2 MDM4 MDN1 MEAF6 MECOM MECP2 MED1 MED10 MED12 MED13 MED14 MED16 MED17 MED18 MED20 MED21 MED22 MED23 MED24 MED25 MED26 MED27 MED28 MED29 MED30 MED4 MED6 MED7 MED8 MED9 MEF2A MEF2C MEF2D MEMO1 MEN1 MET MEX3B MGA MGMT MGST3 MIB1 MIDN MIER1 MIF MIS12 MITF MKI67 MKNK2 MLH1 MLX MME MNAT1 MORC2 MORC3 MORF4L2 MOV10 MPG MPHOSPH10 MPHOSPH6 MPHOSPH8 MRE11 MRPL1 MRPL10 MRPL11 MRPL12 MRPL13 MRPL14 MRPL15 MRPL16 MRPL17 MRPL19 MRPL2 MRPL20 MRPL21 MRPL22 MRPL23 MRPL24 MRPL28 MRPL3 MRPL32 MRPL37 MRPL38 MRPL39 MRPL4 MRPL40 MRPL41 MRPL42 MRPL44 MRPL45 MRPL46 MRPL47 MRPL49 MRPL50 MRPL51 MRPL52 MRPL55 MRPL58 MRPL9 MRPS10 MRPS14 MRPS16 MRPS18B MRPS2 MRPS22 MRPS23 MRPS25 MRPS26 MRPS27 MRPS28 MRPS35 MRPS5 MRPS7 MRPS9 MRTFA MRTO4 MSH2 MSH3 MSH6 MSL3 MSN MSX2 MTA1 MTA2 MTA3 MTREX MVP MYB MYBBP1A MYBL2 MYC MYCN MYEF2 MYH10 MYH9 MYO10 MYOC MYOCD MYOD1 MYOG MYSM1 N4BP1 NAA10 NAA15 NAA38 NACA NACC1 NAF1 NAP1L1 NAP1L4 NASP NAT10 NBN NCAPD2 NCAPD3 NCBP1 NCBP2 NCF1 NCKIPSD NCOA1 NCOA2 NCOA3 NCOA4 NCOA5 NCOA6 NCOR1 NCOR2 NCSTN NDC80 NDEL1 NDN NDUFA12 NDUFA2 NDUFA9 NDUFB5 NDUFB7 NDUFB9 NDUFS1 NDUFS2 NDUFS3 NDUFS4 NDUFS7 NDUFS8 NDUFV1 NDUFV2 NECAP2 NEDD4 NEDD8 NEIL2 NELFA NELFB NELFCD NELFE NF1 NFATC1 NFATC2IP NFE2L1 NFIA NFIB NFIC NFKB1 NFKB2 NFKBIA NFRKB NFX1 NFYA NFYB NFYC NGDN NHP2 NIFK NIPBL NKRF NLE1 NLK NME1 NMI NOB1 NOC2L NOC3L NOL11 NOL6 NOL7 NOL9 NOLC1 NOM1 NONO NOP14 NOP16 NOP2 NOP53 NOP56 NOP58 NOS3 NOTCH1 NPAT NPLOC4 NPM1 NPM3 NQO2 NR0B1 NR0B2 NR1D1 NR1D2 NR1H2 NR1H3 NR1H4 NR1I2 NR2C1 NR2F1 NR2F2 NR2F6 NR3C1 NR3C2 NR4A1 NR5A1 NRBP1 NRF1 NRIP1 NSD1 NSD2 NSD3 NSMCE2 NSUN2 NTRK3 NUB1 NUBP2 NUCLEOLIN NUDT1 NUDT21 NUFIP2 NUP107 NUP133 NUP153 NUP155 NUP160 NUP188 NUP205 NUP214 NUP50 NUP54 NUP85 NUP88 NUP93 NUP98 NUTF2 NVL NXF1 OAS3 OCLN OGA OGFOD1 OGFR OLA1 OS9 OXA1L P4HB PA2G4 PABPC4 PABPN1 PAF1 PAFAH1B1 PAG1 PAK1 PAN2 PAPOLA PARN PARP1 PARP10 PARP12 PARP2 PARP4 PATL1 PAWR PAX3 PAXBP1 PAXIP1 PBRM1 PBX1 PCBD1 PCBP1 PCBP2 PCF11 PCGF1 PCGF2 PCGF3 PCGF5 PCGF6 PCK1 PCLAF PCNP PDCD11 PDCD4 PDCD5 PDCD6IP PDE4D PDGFRA PDGFRB PDIA3 PDS5A PDS5B PDXK PEG10 PELI1 PELO PELP1 PER1 PER2 PES1 PEX5 PGAM5 PGK1 PGR PHAX PHB1 PHB2 PHC2 PHF1 PHF10 PHF12 PHF20 PHF5A PHF6 PHF8 PHGDH PHIP PHKG2 PI4KA PIAS1 PIAS2 PIAS3 PIAS4 PIK3AP1 PIK3CA PIK3CB PIK3R1 PIK3R2 PIN1 PIN4 PINX1 PKM PKMYT1 PKN2 PKP1 PLAGL1 PLAT PLCG1 PLCG2 PLEC PLEKHO1 PLG PLK1 PLK4 PLRG1 PLSCR1 PLXNB1 PMAIP1 PMS1 PMS2 PNKP PNO1 POGZ POLA1 POLA2 POLB POLD1 POLD2 POLD3 POLDIP3 POLE POLE3 POLH POLI POLR1A POLR1B POLR1C POLR1D POLR1E POLR2A POLR2B POLR2D POLR2E POLR2F POLR2G POLR2H POLR2J POLR2L POLR3A POLR3C POLR3D POLR3F POLR3H POM121 POP1 POP7 POT1 POU2F1 POU2F2 PPAN PPARD PPARG PPARGC1A PPHLN1 PPIA PPIB PPIE PPIH PPIL1 PPIL3 PPIL4 PPM1B PPM1D PPM1G PPP1CA PPP1CB PPP1CC PPP1R10 PPP1R7 PPP1R8 PPP2CA PPP2CB PPP2R2A PPP2R2B PPP2R5A PPP2R5C PPP2R5D PPP4C PPP4R3A PPP5C PPP6R1 PPP6R3 PQBP1 PRAME PRDM16 PRDM4 PRDX2 PRIM1 PRIM2 PRKAA1 PRKACA PRKACB PRKCB PRKCD PRKCQ PRKDC PRKN PRMT1 PRMT2 PRMT5 PRMT6 PRP4K PRPF19 PRPF3 PRPF31 PRPF38A PRPF39 PRPF4 PRPF40A PRPF6 PRPF8 PSEN1 PSEN2 PSIP1 PSMA1 PSMD4 PSME3IP1 PSME4 PSMF1 PSPC1 PTBP1 PTBP2 PTCD3 PTGS2 PTK2B PTK6 PTMS PTOV1 PTPA PTPN14 PTPN2 PTPRA PTPRJ PTTG1 PUF60 PUM3 PURA PURB PVR PWP1 PWP2 PXN PYM1 QKI RAB3A RAB8B RACK1 RAD1 RAD17 RAD18 RAD23A RAD23B RAD50 RAD51 RAD52 RAD54B RAD54L2 RAD9A RAG1 RAI1 RALGPS1 RALY RAN RANBP1 RANBP2 RANBP3 RANBP6 RAP1B RAPSN RARA RARG RASA1 RASSF2 RAVER1 RB1CC1 RBBP4 RBBP5 RBBP6 RBBP7 RBBP8 RBL1 RBL2 RBM10 RBM12 RBM14 RBM15 RBM17 RBM19 RBM22 RBM23 RBM25 RBM3 RBM4 RBM42 RBM45 RBM4B RBM5 RBM6 RBM8A RBMXL2 RBPJ RBX1 RCBTB1 RCC1 RCHY1 RCL1 RCOR1 RCOR3 RECQL RECQL4 RECQL5 REL RELA RELB RERE REST REV1 RFC1 RFC2 RFC3 RFC4 RFC5 RFWD3 RFXANK RGS16 RICTOR RIDA RIF1 RIN1 RING1 RIPK1 RLIM RNF10 RNF111 RNF130 RNF14 RNF146 RNF168 RNF169 RNF2 RNF20 RNF216 RNF4 RNF7 RNF8 RNGTT RNMT RNPS1 RO60 ROCK2 RORA RPA2 RPA3 RPAP1 RPF2 RPL10A RPL10L RPL11 RPL12 RPL13 RPL14 RPL15 RPL17 RPL18 RPL18A RPL19 RPL21 RPL22 RPL23 RPL23A RPL24 RPL26 RPL27 RPL27A RPL28 RPL29 RPL3 RPL30 RPL31 RPL32 RPL34 RPL35 RPL36 RPL36A RPL37 RPL37A RPL38 RPL4 RPL5 RPL6 RPL7 RPL7A RPL8 RPL9 RPLP0 RPLP1 RPLP2 RPN1 RPP14 RPP30 RPP38 RPRD1A RPRD1B RPRD2 RPS10 RPS11 RPS12 RPS13 RPS15 RPS15A RPS16 RPS17 RPS18 RPS19 RPS19BP1 RPS2 RPS20 RPS21 RPS23 RPS24 RPS25 RPS26 RPS27 RPS27L RPS28 RPS29 RPS3 RPS3A RPS4X RPS5 RPS6 RPS6KA1 RPS6KA4 RPS6KA5 RPS7 RPS8 RPS9 RPSA RREB1 RRM1 RRM2 RRM2B RRN3 RRP1 RRP12 RRP15 RRP1B RRP9 RRS1 RSF1 RSL1D1 RSL24D1 RTCA RTF1 RTN4 RUNX1 RUNX1T1 RUNX2 RUNX3 RUVBL1 RUVBL2 RXRA RXRB RXRG RYBP S100A4 S100A6 SACS SAE1 SAFB SAFB2 SALL1 SALL4 SAMD4B SAMHD1 SAMM50 SAP130 SAP18 SAP30 SARAF SARNP SART3 SATB1 SBDS SBF1 SCRIB SDAD1 SDHA SDHAF2 SDHB SEC24C SEC61A1 SEC61B SEH1L SEL1L SELENOS SENP1 SENP2 SENP3 SERPINF2 SERPINH1 SERTAD2 SESN2 SETD1A SETD2 SETD7 SETDB1 SETX SF1 SF3A1 SF3A2 SF3A3 SF3B1 SF3B2 SF3B3 SF3B4 SF3B5 SFPQ SFXN1 SGO2 SH2B2 SH2D4A SH3BP4 SH3GL2 SH3GLB1 SHB SHC1 SHMT1 SHOC2 SHPRH SIN3A SIN3B SINHCAF SIRT1 SIRT6 SIRT7 SIVA1 SKAP1 SKAP2 SKI SKIC2 SKIC3 SKIC8 SKIL SKP1 SKP2 SLC25A1 SLC25A3 SLC25A5 SLC25A6 SLC30A5 SLC4A1AP SLTM SLU7 SMAD1 SMAD2 SMAD3 SMAD4 SMAD5 SMAD9 SMARCA1 SMARCA2 SMARCA4 SMARCA5 SMARCAD1 SMARCB1 SMARCC1 SMARCC2 SMARCD1 SMARCD2 SMARCD3 SMARCE1 SMC1A SMC2 SMC4 SMC5 SMC6 SMCHD1 SMG6 SMN1 SMN2 SMNDC1 SMU1 SMURF1 SMYD3 SNAI1 SNAPC1 SNCA SNCAIP SNCB SND1 SNIP1 SNRNP200 SNRNP40 SNRNP70 SNRPA SNRPA1 SNRPB SNRPB2 SNRPC SNRPD1 SNRPD2 SNRPD3 SNRPE SNRPF SNRPG SNRPN SNTA1 SNU13 SNW1 SOCS6 SON SOS1 SOX2 SOX6 SOX9 SP1 SP100 SP3 SPEN SPI1 SPOP SPRED1 SPRY1 SPRY2 SPRY4 SPTA1 SPTAN1 SPTBN1 SRA1 SRC SRCAP SREK1 SRF SRP14 SRP54 SRPK1 SRPK2 SRRM1 SRRM2 SRRT SRSF1 SRSF10 SRSF11 SRSF2 SRSF3 SRSF4 SRSF5 SRSF6 SRSF7 SRSF8 SRSF9 SSB SSBP1 SSRP1 SSU72 SSX2IP STAG1 STAG2 STAT1 STAT2 STAT3 STAT5A STAT6 STAU2 STIP1 STK25 STK26 STK3 STK4 STOM STOML2 STRBP STRIP1 STRN SUB1 SUGP1 SUGP2 SUMO1 SUMO2 SUMO3 SUMO4 SUPT16H SUPT3H SUPT5H SUPT6H SUV39H1 SUZ12 SVIL SVIP SWAP70 SYK SYMPK SYVN1 TADA2A TAF1 TAF10 TAF12 TAF13 TAF15 TAF1A TAF1B TAF1C TAF2 TAF4 TAF5L TAF6 TAF6L TAF7 TAF9 TAF9B TAL1 TARDBP TARS1 TBL3 TBP TBPL1 TBXA2R TCEA1 TCEAL1 TCERG1 TCF12 TCF20 TCF3 TCF4 TCF7L2 TCOF1 TDG TDP1 TDP2 TEAD3 TEC TELO2 TERF1 TERF2 TERF2IP TERT TEX10 TFAM TFAP2B TFAP2C TFAP4 TFCP2 TFDP1 TFIP11 TGFBR1 TGFBR2 TGIF1 TGM2 TGS1 THAP11 THOC1 THOC2 THOC3 THOC6 THRA THRAP3 THRB TIA1 TIAL1 TIMELESS TINF2 TIRAP TK1 TLE1 TLE3 TLE4 TLE5 TLN1 TMF1 TMPO TNFRSF10B TNIP1 TNPO1 TNPO2 TNPO3 TOE1 TOMM22 TOMM40 TOP1 TOP2A TOP2B TOPORS TOR1AIP1 TOR1AIP2 TP53 TP53BP1 TP53BP2 TP53RK TP63 TP73 TPM3 TPP2 TPR TRA2A TRA2B TRAF2 TRAF6 TRAIP TRAPPC2L TRAPPC3 TRAPPC4 TRAT1 TRERF1 TRIM21 TRIM23 TRIM24 TRIM25 TRIM27 TRIM28 TRIM33 TRIM41 TRIM47 TRIM5 TRIM55 TRIP12 TRIP13 TRIP4 TRMT10C TRMT6 TRMT61A TRRAP TSC1 TSC22D1 TSC22D3 TSEN54 TSN TSNAX TSPYL1 TSR1 TTBK2 TTC5 TTF1 TTF2 TTLL5 TTR TUBA1A TUBA1B TUBA1C TUBA3C TUBB TUBB2A TUBG1 TUFM TUT4 TXNDC9 TXNIP TXNL1 TXNRD1 TYMS U2AF1 U2AF1L4 U2AF2 UBA2 UBA5 UBASH3B UBC UBD UBE2A UBE2B UBE2C UBE2D1 UBE2E1 UBE2E3 UBE2I UBE2J1 UBE2L3 UBE2N UBE2S UBE2T UBE2V2 UBE2W UBE2Z UBE3A UBE3C UBE4B UBL4A UBN2 UBOX5 UBQLN1 UBQLN2 UBQLN4 UBR5 UBTF UBXN1 UBXN4 UBXN7 UCHL3 UFD1 UFM1 UHRF1 UHRF2 UIMC1 UNC45A UPF1 UPF3B UQCRC1 UQCRC2 UQCRFS1 USF1 USF2 USP1 USP11 USP15 USP16 USP21 USP22 USP25 USP28 USP36 USP37 USP39 USP4 USP6NL USP7 USP9X UTP14A UTP15 UTP18 UTP20 UTP4 UVRAG VAMP2 VAV1 VAV2 VAV3 VCAM1 VCL VCP VCPIP1 VDAC1 VDAC2 VDAC3 VDR VHL VIM VIRMA VPS11 VPS16 VPS18 VPS33A VPS33B WAC WAPL WBP11 WBP4 WDHD1 WDR12 WDR18 WDR26 WDR3 WDR33 WDR36 WDR4 WDR43 WDR48 WDR5 WDR62 WDR82 WDR83 WDTC1 WEE1 WIPI2 WIZ WRN WRNIP1 WWOX WWP2 XAB2 XBP1 XIAP XPC XPO1 XPO4 XPO5 XPO7 XPOT XRCC1 XRCC4 XRCC5 XRCC6 XRN2 YAF2 YAP1 YARS1 YBX3 YEATS2 YEATS4 YLPM1 YTHDC1 YWHAG YWHAH YWHAQ YWHAZ YY1 YY1AP1 ZAP70 ZBED1 ZBTB1 ZBTB10 ZBTB11 ZBTB14 ZBTB16 ZBTB17 ZBTB2 ZBTB33 ZBTB35 ZBTB46 ZBTB7A ZBTB7B ZBTB9 ZC3H14 ZC3H15 ZC3H18 ZC3HC1 ZCCHC7 ZCCHC8 ZEB2 ZFHX3 ZFP1 ZFP36L1 ZFP91 ZFR ZHX1 ZIC2 ZKSCAN1 ZMYM1 ZMYM2 ZMYM3 ZMYND11 ZMYND8 ZNF106 ZNF148 ZNF207 ZNF217 ZNF24 ZNF281 ZNF318 ZNF326 ZNF346 ZNF451 ZNF496 ZNF554 ZNF638 ZNF687 ZNF711 ZNF740 ZNF76 ZNF91 ZPR1 ZRANB2 ZWINT ZYX
